Paper: PMC12384097
Source: Rummagene, which extracts columns of genes from supplementary tables. Genes are given as human symbols even where the study used another organism, and not in the table's order.

Column: cimb-47-00627.nxml-Table_1-Gene
Genes (6): APP, EGFR, ESR1, GAPDH, MAOA, PTGS2

Column: cimb-47-00627.nxml-Table_2-Gene_Name
Genes (10): ACHE, APP, EGFR, ESR1, GSTP1, IGF1R, MAOA, MAPK14, PTGS2, XDH

Column: cimb-47-00627.nxml-Table_3-Target_Protein; cimb-47-00627.nxml-Table_4-Protein
Genes (5): APP, EGFR, ESR1, MAOA, PTGS2
